Paper: PMC9627671
Gene lists read by software from the paper's tables and supplementary files (Rummagene). Names were converted to human gene symbols, whatever the organism studied; row order is not kept.

Column: EMBJ-41-e110393-s010.xlsx-SIRT6-pull-down-name_in_FIG5A
Caption: accurate quantitation. Several interacting proteins were enriched by the centSIRT6 allele (Fig 6A; Dataset **EV2**)  Dataset EV2  Click here for additional data file
Genes (13): ASPM, CEBPB, FRG1, HSPA2, LMNA, MED14, NOL10, NOL6, NUMA1, PHF6, PHRF1, SKA2, TAF15

Column: EMBJ-41-e110393-s007.xlsx-LMNA-pull-down-name_in_FIG5A
Caption: proteins showed enhanced interaction with LMNA in the presence of centSIRT6 (Fig 6G; Dataset **EV3**)  Dataset EV3  Click here for additional data file
Genes (51): AAAS, BUD13, CBX3, CCN1, CLK2, DDX21, DDX23, DDX27, DHX15, ELAVL1, EMD, FARP1, FRG1, FUS, HNRNPK, HNRNPM, KCNRG, LMNA, LMNB1, LMNB2, NCBP2, NOL12, NOP53, NPM1, PABPN1, PCBP2, POLR1F, PRPF3, RALY, RBM14, RBMX, SAFB, SAFB2, SFPQ, SNIP1, SNW1, SON, SRRM1, SRSF1, SRSF3, SRSF5, SRSF6, SRSF7, SRSF9, TENT4B, TOP1, TOP2B, TRA2A, TRA2B, U2AF1, VDAC2
